Source: Rummagene, which extracts columns of genes from supplementary tables. Genes are given as human symbols even where the study used another organism, and not in the table's order.

Genes (8): ERC1, CSNK1G2, PCYT1A, RIMBP2, KHDC1, TRIOBP, ADAMTS12, KCNH1
Column: mmc1.pdf-5--; mmc2.pdf-19--

Paper: PMC11215332
